Paper: PMC11711314 (part 1 of 2)
Gene lists read by software from the paper's tables and supplementary files (Rummagene). Names were converted to human gene symbols, whatever the organism studied; row order is not kept.

Column: 41467_2024_55548_MOESM4_ESM.xlsx-SI_Data_2_DEGS_HEK293T-Unnamed_1
Genes (1278): AAK1 AARS2 ABCA2 ABCA3 ABCB7 ABCD1 ABCD2 ABR ABRAXAS1 ACIN1 ACSS3 ACTA2 ACTN4 ADAMTS9 ADAT2 ADCY3 ADCY6 ADCY7 ADCYAP1R1 ADD2 ADGRA2 ADGRB2 ADGRL1 ADPRM AFF1 AFG2A AGA AGAP1 AGER AGO1 AGO2 AHI1 AHR AJM1 AKAP12 AKAP8 AKAP9 ALX4 AMER1 AMH AMZ2 ANKFY1 ANKRD11 ANKRD12 ANKRD31 ANKRD52 ANKRD9 ANKS1A ANKS6 ANXA3 AOC3 AP1S2 AP3B2 AP3D1 AP5B1 APBA2 APEX1 APOBEC3F ARF4 ARG2 ARHGAP1 ARHGAP17 ARHGAP21 ARHGAP26 ARHGAP35 ARHGAP39 ARHGEF10 ARHGEF11 ARHGEF18 ARID1A ARID1B ARID3A ARID3B ARV1 ASAP1 ASAP2 ASH1L ASIC1 ASNS ASPM ASPNAT ASS1 ASXL1 ATAD5 ATF3 ATG14 ATG2A ATN1 ATP11A ATP13A1 ATP5F1C ATP8B2 ATXN1L ATXN7 AUTS2 AXIN1 B3GALNT2 B4GALNT3 B4GALNT4 BAHCC1 BAHD1 BAZ1B BAZ2A BCL9L BCOR BCORL1 BCR BDP1 BICD2 BICRA BMP1 BNIP1 BOD1L1 BOLA1 BPTF BRD1 BRD3 BRD4 BRF1 BRI3BP BRPF1 BRPF3 BTG1 BUD31 C11orf52 C16orf95 C2CD2L C4orf33 C9orf85 CA5B CA8 CABIN1 CABLES1 CACNA1H CACNA2D2 CACNB1 CACNG8 CACTIN CAMK1G CAMKK1 CAMLG CAMSAP1 CAMTA1 CAMTA2 CARD10 CARMIL1 CASKIN2 CASP2 CASTOR2 CAV1 CBX4 CBX6 CC2D1A CCDC102A CCDC134 CCDC137 CCDC142 CCDC160 CCDC178 CCDC85C CCDC88C CCDC90B CCDC93 CCND1 CCNG1 CCNH CCT2 CD24 CDAN1 CDC42BPB CDK11A CDKN3 CDR2L CECR2 CELF1 CELSR1 CELSR2 CEMIP2 CENPE CENPF CEP164 CEP170B CEP250 CEP350 CETN2 CFAP251 CGA CGN CGRRF1 CHAF1A CHCHD6 CHD3 CHD4 CHD6 CHD7 CHDH CHERP CHMP2A CHN2 CHPF2 CHST3 CIAO2A CIC CIT CITED2 CIZ1 CLCNKB CLDN1 CLDN6 CLIP1 CLNS1A CLSPN CLSTN1 CLUH CMIP CNNM1 CNNM4 CNOT12 CNOT3 COA5 COBL COL18A1 COL27A1 COL4A2 COMMD3 COPS3 CORO7 COX4I1 COX7A2L CPT1A CPVL CRACD CRAMP1 CREBBP CRIM1 CROCC CTBS CTDP1 CTIF CTTN CTTNBP2 CUX1 CYP1A1 CYP39A1 CYTH3 DAB2IP DAGLA DCAF16 DCPS DDA1 DDI2 DDIT4 DDX17 DDX3X DDX5 DENND4B DENND6A DERA DFFA DGCR2 DGCR8 DGKD DHRS2 DHX33 DHX34 DLG5 DMPK DNAH14 DNAJB9 DNM1 DNMBP DNMT1 DNMT3A DOCK5 DOT1L DPCD DPH5 DPYD DSP DUSP12 DUSP7 DUSP8 DVL3 DYRK4 ECE1 ECSIT EEA1 EEF1B2 EEIG1 EFCAB14 EFCAB7 EFR3B EHBP1L1 EHMT1 EIF2A EIF2AK2 EIF4G1 EIF4G3 EIF5 EMP2 EN2 ENTPD4 ENTPD5 EP300 EP400 EPB41L1 EPHB4 ERBB2 EVC EXOSC6 EXPH5 FAHD2B FAM120AOS FAM193A FAM193B FAM221A FAM222B FAM227B FAM229B FAM78A FAM89A FASN FBRS FBRSL1 FBXL18 FBXL19 FBXL20 FBXO22 FBXO41 FCGR2A FGD1 FGFR1 FGFRL1 FHIP2B FHOD1 FKRP FLCN FLNA FLNC FMN2 FMNL2 FMR1 FNBP1 FOXK1 FOXO3B FOXP4 FOXRED2 FTSJ3 FURIN FYCO1 FZD5 FZR1 G0S2 GABBR1 GADD45A GALK1 GALNT10 GAN GARS1 GAS2L3 GATA2 GATAD2A GATAD2B GATD1 GGA3 GIGYF1 GIPC3 GIT1 GJC1 GKAP1 GLI2 GLI3 GLRX GMDS GMEB1 GMPR GMPR2 GNAL GNG7 GNL3L GOLGA3 GOLGA4 GOLGA7 GOLGA8A GOLGA8B GOLGB1 GOLIM4 GOLT1B GPAM GPATCH8 GPC1 GPN2 GPR137C GPR157 GPR160 GRAMD4 GRIP1 GRIPAP1 GRK3 GSE1 GSTO1 GTF3C1 GYG1 GYPC H1-0 H1-2 H2AC6 H2BC11 H2BC12 H2BC21 H2BC5 H6PD HAUS1 HAUS4 HAX1 HCFC1 HDAC4 HDAC7 HDDC3 HECA HECTD4 HEG1 HELQ HELZ HERC5 HES1 HEXIM1 HIC2 HILPDA HIPK2 HIRA HIRIP3 HIVEP1 HLA-DRB1 HMBOX1 HNRNPM HNRNPUL2 HOOK3 HOXD10 HOXD4 HPF1 HSPA1B HTR3A IAH1 ICOSLG IFFO2 IGBP1 IGDCC4 IGF1R IGF2BP1 IGSF9B IKZF3 IL17RA INCENP INO80D INPP4B INPP5E INPPL1 INTS1 INTS13 INTS3 IQGAP3 IQSEC1 IQUB IRGQ IRS4 ITPKB ITPR3 JADE2 JAG2 JARID2 JMJD1C JPH1 KANK2 KAT2A KAT6A KAT6B KATNIP KCNAB2 KCNC3 KCNJ14 KDELR3 KDM2A KDM6B KHSRP KIAA1671 KICS2 KIF15 KIF18B KIF1A KIF1B KIF1C KIF21B KIF3A KIF5A KIF5C KIF7 KLC1 KLC2 KLF13 KLHDC2 KLHL29 KLHL41 KMT2A KMT2B KMT2C KMT2D KNL1 KPNA6 KRCC1 KRI1 KTI12 KYAT1 KYAT3 L3MBTL3 LAMA5 LARGE1 LARP1 LARP4B LAYN LDAF1 LEMD2 LENG8 LETM1 LGALS3 LIMD1 LIN7C LMNB1 LMNB2 LMO7 LMTK2 LMTK3 LMX1B LOC101927345 LPCAT1 LRCH4 LRIG2 LRP10 LRP4 LRRC3 LRRC49 LRRC4B LRRC57 LRRC63 LRRC8A LSM14B LTBP3 LTBP4 LURAP1 LUZP1 LYRM1 LYRM4 MADD MAF MAFG MAGT1 MAML1 MAMLD1 MAN2A2 MAP1A MAP1B MAP1S MAP2K3 MAP3K10 MAP3K9 MAP4 MAP7D1 MAPK1IP1L MAPK7 MAPKBP1 MARCKSL1 MARK2 MAST2 MAST3 MAT2A MAU2 MAVS MBD3 MBD6 MCEE MCPH1 MCUB MDC1 MDM4 MECP2 MED12 MED15 MED18 MEGF8 MEN1 MEP1A METTL18 METTL25 METTL2B MGAT3 MGRN1 MGST2 MICAL3 MICALL1 MIDEAS MIDN MINDY3 MINDY4 MINK1 MITD1 MKI67 MKNK2 MLLT1 MLLT6 MMAB MMACHC MME MMP14 MN1 MND1 MNT MOB1B MOB3A MPC1 MPC2 MPG MPHOSPH8 MPRIP MPV17 MRI1 MRPL10 MRPL32 MRPL35 MRPL45 MRPL54 MRPL57 MRPS15 MRPS22 MRPS6 MSH3 MTCL1 MTCL2 MTCL3 MTFR1 MTHFD1L MTHFD2 MTHFR MTMR3 MTMR7 MTO1 MTSS2 MVB12B MYBBP1A MYH10 MYH14 MYH9 MYNN MYO10 MYO18A MYO5A MYO9B MYRF NACAD NACC1 NACC2 NALF2 NBEAL2 NBPF10 NBPF12 NBPF14 NBPF19 NBPF20 NBPF8 NBPF9 NCDN NCKAP5L NCLN NCOA6 NCOR1 NCOR2 NCR3LG1 NDE1 NDST1 NDUFAF6 NDUFB5 NECTIN1 NEFM NEK11 NELFE NENF NF2 NFAT5 NFATC4 NFE2L1 NFIC NFIX NFRKB NFU1 NHSL3 NIN NINL NIPBL NISCH NKD1 NKTR NLGN2 NME7 NOA1 NOL4L NOL9 NOM1 NOP2 NOTCH1 NOTCH3 NOVA2 NPIPA5 NPIPB12 NPTXR NR6A1 NRN1 NSD2 NSL1 NSMCE2 NSMF NSUN2 NT5DC1 NT5DC3 NTN1 NUBP1 NUCLEOLIN NUFIP2 NUMA1 NUMBL NUP214 NUP88 NUTM2D NXF1 OBSCN OGFR OGT OLA1 OLFML2A OPA3 ORAI2 ORC5 OSTN OTUD3 P4HA1 PACS2 PALM2AKAP2 PANX2 PAX2 PAXBP1 PCDHGC4 PCF11 PCK1 PCK2 PCLAF PCNT PCNX3 PCSK7 PDE1A PDE4A PDE8A PDLIM3 PDP2 PDZD11 PEDS1 PEX1 PEX26 PFAS PGAM5 PHACTR1 PHACTR2 PHACTR4 PHAF1 PHF12 PHF2 PHF8 PHLPP1 PHLPP2 PHRF1 PHYKPL PIAS4 PIEZO1 PIGH PIK3CD PIP5K1C PKD1 PKIA PKIB PLBD2 PLCB3 PLCD3 PLCG1 PLEC PLEKHF2 PLEKHG2 PLEKHG3 PLEKHH1 PLEKHM3 PLGRKT PLK2 PLOD2 PLXNA1 PLXNB2 PLXND1 PMF1 PMM1 PMPCB PNPLA3 POC1B POLE POLH POLR1A POLR1G POLR2A POLR2M POM121 POM121C POMK POPDC3 POU3F3 PPARA PPARD PPARGC1B PPIB PPIL2 PPP1CC PPP1R16A PPP1R26 PPP1R37 PPP1R9B PPP2R3C PPP6R1 PPP6R2 PPRC1 PQBP1 PRDM15 PRDM16 PRDM2 PRDM6 PRELID2 PRKACA PRMT6 PROCR PROS1 PROSER3 PRR11 PRR12 PRR14L PRRC2A PRRC2B PRRC2C PRX PSAT1 PSMG1 PSPH PTPN14 PTPN23 PTPRF PTPRS PTRHD1 PTS PURB PWWP3A RAB11FIP3 RAB11FIP4 RAB15 RAB38 RAB6D RAD54L2 RAI1 RANGAP1 RAP1GAP2 RAPGEF1 RASA4 RAVER1 RBBP6 RBM14 RBM28 RBM33 RBP1 RBSN RC3H1 RCC2 RERE RERG REST REV3L REXO1 REXO5 RFC4 RFX1 RGPD8 RGS10 RGS12 RGS16 RGS7 RIMS4 RMI1 RMP64 RNASEH2A RND3 RNF168 RNF44 ROBO1 ROCK2 RPAP1 RPL17-C18orf32 RPL22L1 RPL39L RPL7L1 RPL9 RPS5 RPTOR RRBP1 RREB1 RRP12 RSL24D1 RTL10 RUBCN RWDD1 RXRA S100A13 SAC3D1 SAFB SAFB2 SALL1 SALL3 SALL4 SAMD1 SAMD4A SAMD4B SAPCD2 SARS1 SART3 SAT1 SBF1 SBNO2 SCAF1 SCAF4 SCAMP4 SCARA3 SCARF2 SCN5A SCRIB SDC3 SDCCAG8 SDHAF3 SDK2 SEC11C SEC14L2 SEC16A SEC22C SELENON SEMA3E SEMA4G SEMA6A SEMA6C SEMA6D SETD1A SETD1B SETD2 SETD5 SF1 SFSWAP SFT2D2 SGF29 SGSM2 SH3BP1 SH3BP2 SH3GL2 SH3GL3 SH3PXD2A SH3PXD2B SHANK1 SHANK3 SIM2 SIN3B SIPA1L1 SIPA1L3 SIX5 SKI SLC16A4 SLC23A2 SLC25A26 SLC25A44 SLC25A5 SLC25A51 SLC29A2 SLC2A12 SLC30A7 SLC35A1 SLC35E2B SLC36A1 SLC38A12 SLC45A4 SLC46A1 SLC5A6 SLC6A8 SLC9A1 SLCO3A1 SLF1 SLTM SLX4 SMAD3 SMARCA2 SMARCA4 SMARCC2 SMG5 SMIM26 SMN2 SMTN SNAPC4 SNTB2 SNX21 SNX27 SNX3 SOBP SOCS7 SOX12 SOX13 SPATA18 SPATA7 SPEN SPHK2 SPOUT1 SPSB3 SPTAN1 SPTBN1 SPTBN2 SRCAP SRCIN1 SRD5A3 SRF SRGAP2 SRRM1 SRRM2 SSH1 ST3GAL2 STARD9 STAT2 STAT3 STEAP2 STEEP1 STK10 STK35 STK4 STOX2 STX1B STX8 STYXL1 SULF2 SUMO2 SUN2 SUPT6H SURF6 SUSD6 SVBP SYMPK SYNGAP1 SYNJ1 SYNM SYT11 SYVN1 TACC1 TACC3 TAF1 TAF15 TAF1D TAF3 TAF4 TANC1 TAOK2 TAPBP TARS1 TATDN1 TBC1D13 TBC1D24 TBC1D2B TBCC TC2N TCF20 TCF3 TCF7 TCOF1 TCP11L1 TCTN1 TENT4A TEP1 TESK1 TET3 THG1L THNSL1 THRAP3 THUMPD2 TINF2 TIPE1 TJAP1 TLE1 TLN1 TMEM101 TMEM116 TMEM131 TMEM131L TMEM132E TMEM141 TMEM184B TMEM201 TMEM209 TMEM223 TMEM256 TMEM266 TMEM42 TMEM94 TMT1A TNFAIP8 TNFRSF13C TNIK TNK2 TNPO2 TNRC18 TNRC6A TNRC6B TNRC6C TOM1L2 TOP3A TOX3 TP53I11 TP73 TPCN1 TPD52L1 TPPP TPR TRABD TRAK1 TRAPPC10 TRERF1 TRIM56 TRIO TRIP11 TRMT2A TRPS1 TRPV1 TRRAP TSC1 TSG101 TSHZ1 TSHZ3 TSPAN18 TTC28 TTC9C TTPAL TTYH3 TUB TUBB2B TULP4 TWNK TXLNA TXNDC9 TXNIP TXNL1 UBAP2 UBE2O UBN1 UBN2 UBTF UHRF1 ULK1 UNC5B UPF1 UQCC2 UQCRFS1 UQCRQ UROS USP2 UTS2R VASH1 VAV2 VHL VIPAS39 VPS53 VSTM4 WARS2 WASHC3 WDR72 WDR81 WHRN WIPF2 WIZ WNK1 WNK2 WNK3 WNK4 WSB1 WWC1 WWP2 XBP1 XPNPEP3 XYLT2 YJU2 YLPM1 YPEL5 YTHDC1 YTHDF1 ZBTB47 ZBTB7A ZBTB7B ZC3H11A ZC3H13 ZC3H18 ZC3H4 ZC3H7B ZC3HAV1L ZCCHC14 ZCCHC9 ZCRB1 ZDHHC8 ZER1 ZFAND1 ZFC3H1 ZFHX3 ZFHX4 ZFP41 ZFTA ZKSCAN1 ZMIZ1 ZMIZ2 ZMYND8 ZNF121 ZNF133 ZNF134 ZNF14 ZNF142 ZNF174 ZNF202 ZNF251 ZNF277 ZNF316 ZNF318 ZNF326 ZNF335 ZNF397 ZNF420 ZNF423 ZNF462 ZNF512B ZNF516 ZNF532 ZNF557 ZNF564 ZNF574 ZNF586 ZNF587 ZNF587B ZNF592 ZNF609 ZNF618 ZNF627 ZNF629 ZNF646 ZNF652 ZNF675 ZNF684 ZNF70 ZNF704 ZNF707 ZNF710 ZNF713 ZNF749 ZNF777 ZNF8 ZNF827 ZNF850 ZNF853 ZNF875 ZNF92 ZSCAN29 ZSCAN30 ZSWIM1 ZSWIM7 ZSWIM9

Column: 41467_2024_55548_MOESM4_ESM.xlsx-SI_Data_2_DEGS_HEK293T-Unnamed_2
Genes (208): ACE ACTA2 ACTL6A ADAMTS7 ADM2 AKNA ALDH1L1 ALDH1L2 ALYREF ANXA1 ARPIN ASNS ASXL3 ATP5MC1 AURKA AUTS2 BCCIP BHLHE40 BLOC1S3 BOLA3 BZW1 C19orf44 C3 CASKIN2 CAT CCDC15 CCDC9B CD24 CDC20 CDK18 CEBPB CEP131 CES3 CHAC1 CKS2 COL14A1 COX16 CRELD1 CSTF3 CTC1 CTF1 CTH CTNNB1 CYP4F3 DCAF13 DDIT4 DDR2 DDX46 DDX5 DENND6B DHRS2 DHX9 DLGAP5 DMGDH DNAAF9 DST DUSP8 EIF5A FAM174B FAM184B FAM186B FAXDC2 FKBP4 FN1 FUT1 G0S2 GALT GAS1 GET3 GOLGA8O H1-0 H1-2 H2BC21 H2BC5 HEG1 HGSNAT HMGB1 HMGB3 HNRNPM HSP90AA1 HSPA1B HSPE1 HSPH1 IDH1 IDH3B IFRD1 IGF2 IQGAP3 ISG20 ITGA8 JAM2 JUN JUND KBTBD8 KCTD13 KIF21B KIF24 KRT75 LAMB2 LGR6 LIMK2 LOC101927345 LSG1 LVRN MAGOHB MAN1A2 MAP1B MAST3 MBD6 MDM4 MEP1A METTL27 MINDY1 MMRN1 MRC2 MRPL20 MRPL35 MRPL41 MRPS12 MRPS28 MSRB1 MYO3A MYPN NBEA NGFR NHSL1 NME1 NOC2L NOC3L NOP16 OTUD6B PANX2 PARM1 PARS2 PCDHGA11 PCK2 PCLO PEX3 PFAS PHF5A PHYKPL PIGQ PIGV PIM2 PLCXD1 PLD1 PPID PPM1M PPP1R3B PROSER3 PSAT1 PSMD1 PSPH PUS7 PVR R3HDM2 RBM3 RBM5 REL RGS16 RGS3 RIBC1 RPS6KA2 SCAI SCARA5 SCN3B SEL1L3 SESN2 SHC2 SIPA1L3 SLC12A5 SLC15A1 SLC1A4 SLC2A10 SLC35E2B SLC5A6 SLC6A9 SLC7A1 SLC7A11 SMIM12 SRSF2 SRSF3 STC2 SULT4A1 SYNPO TCN2 TGFB1I1 THSD4 TM7SF2 TRMT1 TRPS1 TTC31 TXNIP UBE2B UBE2QL1 ULBP1 UTP20 VLDLR WDR31 WDR77 WRNIP1 ZBED3 ZFP36 ZNF30 ZNF431 ZNF445 ZNF554 ZNF587

Column: 41467_2024_55548_MOESM4_ESM.xlsx-SI_Data_2_DEGS_HEK293T-Unnamed_3
Genes (20): ACTA2 ASNS CD24 DDIT4 DUSP8 G0S2 H1-0 H1-2 H2BC21 H2BC5 HEG1 HSPA1B IQGAP3 LOC101927345 MAP1B MRPL35 PCK2 PFAS PHYKPL RGS16

Column: 41467_2024_55548_MOESM4_ESM.xlsx-SI_Data_2_DEGS_HEK293T-Unnamed_4
Genes (114): ABR ACTA2 ADCY6 ANKRD31 ANXA3 ARHGEF10 ASNS ASS1 ATF3 AXIN1 BRD1 BTG1 CACNA1H CCDC160 CD24 CGA CHAF1A CLIP1 CTIF CUX1 CYP1A1 DDIT4 DNMT1 DUSP8 EHBP1L1 EIF5 ENTPD5 EP400 FAM193A FLNC FZR1 G0S2 GOLGA3 GYPC H1-0 H1-2 H2AC6 H2BC11 H2BC12 H2BC21 H2BC5 HAUS4 HEG1 HEXIM1 HSPA1B IQGAP3 IQUB IRS4 ITPR3 JMJD1C KAT2A KDM6B KIF1A KMT2A KTI12 LOC101927345 LTBP4 MAN2A2 MAP1B MAP2K3 MARCKSL1 MAST2 MAU2 MED12 MITD1 MKNK2 MPC1 MPHOSPH8 MRI1 MRPL32 MRPL35 MTMR3 MYO18A NACAD NEK11 NSMF ORAI2 OSTN P4HA1 PCK1 PCK2 PFAS PHF2 PHRF1 PHYKPL PKD1 PLEKHH1 PLK2 PLXNA1 PLXNB2 PMM1 POLR1G PRDM16 RAB15 RAPGEF1 RGPD8 RGS16 SAC3D1 SAMD1 SAMD4A SAT1 SDHAF3 SEC11C SEC16A SYVN1 TAF1 THUMPD2 TNPO2 TP73 TRIO TRRAP UNC5B ZKSCAN1 ZSCAN30

Column: 41467_2024_55548_MOESM4_ESM.xlsx-SI_Data_2_DEGS_HEK293T-Unnamed_5
Genes (89): ACTA2 AKNA ALDH1L2 ANXA1 ARPIN ASNS ATP5MC1 AURKA BCCIP BHLHE40 C3 CAT CD24 CDC20 CEBPB CHAC1 CKS2 COX16 CSTF3 CTNNB1 CYP4F3 DDIT4 DDR2 DDX46 DHX9 DLGAP5 DST DUSP8 EIF5A FAM184B FAXDC2 FKBP4 FN1 FUT1 G0S2 GAS1 H1-0 H1-2 H2BC21 H2BC5 HEG1 HMGB1 HMGB3 HSPA1B HSPE1 HSPH1 IDH3B IFRD1 IGF2 IQGAP3 JUN JUND LAMB2 LOC101927345 MAP1B MMRN1 MRC2 MRPL35 MRPL41 MRPS12 MRPS28 MYPN NHSL1 NME1 PCK2 PEX3 PFAS PHF5A PHYKPL PSMD1 PVR R3HDM2 RBM5 REL RGS16 RPS6KA2 SESN2 SLC1A4 SLC6A9 SLC7A1 SLC7A11 SRSF2 SRSF3 STC2 TGFB1I1 TRMT1 VLDLR WDR77 ZBED3

Column: 41467_2024_55548_MOESM4_ESM.xlsx-SI_Data_2_DEGS_HEK293T-Unnamed_6
Genes (40): ACTA2 ASNS AUTS2 CASKIN2 CD24 DDIT4 DDX5 DHRS2 DUSP8 G0S2 H1-0 H1-2 H2BC21 H2BC5 HEG1 HNRNPM HSPA1B IQGAP3 KIF21B LOC101927345 MAP1B MAST3 MBD6 MDM4 MEP1A MRPL35 PANX2 PCK2 PFAS PHYKPL PROSER3 PSAT1 PSPH RGS16 SIPA1L3 SLC35E2B SLC5A6 TRPS1 TXNIP ZNF587

Column: 41467_2024_55548_MOESM9_ESM.xlsx-SI_Data_7_DEGs_C9_neurospheres-Supplementary_Data_7_List_of_DEGs_in_C9-ALS_neurospheres
Genes (1192): ABCA3 ABCA7 ABCC3 ABCC9 ABCG4 ABLIM2 ABLIM3 ABO ABTB3 ACAN ACE ACHE ACOT11 ACOT7 ACOX2 ACSBG1 ACSL4 ACSL5 ACSL6 ACTL6B ADAP1 ADAP2 ADARB1 ADARB2 ADCY7 ADCY8 ADCYAP1 ADCYAP1R1 ADD2 ADGRB1 ADGRF5 ADGRV1 ADRA1A ADRA1B AGAP1 AGAP2 AGBL1 AGTPBP1 AHNAK2 AJAP1 AK5 AKAP3 AKAP6 ALDH4A1 ALK ALKAL2 ALPK3 AMER2 AMER3 AMPD3 ANK1 ANK2 ANKRD22 ANKRD24 ANO2 AP3B2 APBA1 APBB1 APBB3 APC2 APOO AQP11 ARC ARFGEF3 ARG2 ARHGAP22 ARHGAP33 ARHGAP36 ARHGDIG ARID5A ARK2C ARL4C ARPP21 ARRB1 ARSD ASIC2 ASPHD2 ASPNAT ASTN1 ATCAY ATF3 ATG9B ATL1 ATP13A2 ATP1A3 ATP2B2 ATP2B3 ATP6V0A1 ATP6V0E2 ATP8A2 AVPR1A B3GNT4 B4GALNT1 BAALC BAIAP3 BCL2 BCL2L1 BEAN1 BEGAIN BEND6 BEX1 BEX2 BEX5 BICDL1 BLACAT1 BMERB1 BMP7 BMP8B BPIFC BRINP2 BRSK1 BRSK2 BSCL2 BSN C10orf105 C18orf32 C1QL4 C1orf216 C22orf42 C2orf72 C4A C4B C4orf50 C8orf34 CABP1 CACNA1A CACNA1B CACNA1D CACNA1E CACNA2D3 CACNB1 CACNG2 CACNG4 CADM3 CADPS CALHM5 CALM1 CALY CAMK2A CAMK2B CAMK2N2 CAMKV CAMSAP3 CAPS CARMIL2 CARS1 CASKIN1 CASQ1 CBLN1 CC2D2B CCDC152 CCDC184 CCDC81 CCDC85A CCDC92B CCKBR CCR6 CD163 CD163L1 CD36 CD44 CD70 CD8A CDHR1 CDHR3 CDK16 CDK5R1 CDK5R2 CDKL2 CDKN2D CDR2L CELF3 CELF4 CELF5 CELF6 CEMIP CEND1 CEP15 CEP170B CES1 CFAP107 CFAP44 CFAP52 CFAP70 CFAP77 CFAP90 CGN CHAC1 CHAT CHD5 CHD9NB CHRM4 CHRM5 CHRNA3 CHRNA4 CHRNA6 CHRNB2 CHRNB4 CHST8 CILP CIMIP5 CITED1 CITED4 CKMT1A CKMT1B CLASP2 CLCN4 CLDN6 CLEC2L CLIC5 CLN8 CLSTN2 CLVS1 CLVS2 CLYBL CNIH2 CNNM1 CNR1 CNTN2 CNTN5 COBL COCH COL4A6 COL6A5 COLQ COMTD1 CORO1A CORO2A CORO2B CORO7 CPEB1 CPEB4 CPLX1 CPLX2 CPNE7 CPNE9 CR2 CREG2 CRHBP CRLF1 CRLF2 CRMP1 CRTAC1 CRYBG1 CRYBG2 CSF3R CSGALNACT1 CSMD2 CSPG5 CSRNP1 CTIF CTNNA2 CTNND2 CTTNBP2 CUBN CUEDC1 CXCL14 CXCL8 CYB561 CYFIP2 CYGB CYP1A1 CYP27C1 CYP2C8 CYP46A1 CYP4A11 CYS1 DAB1 DACH2 DAPK2 DAW1 DBNDD1 DCHS2 DCLK2 DCX DDN DDX25 DENND6B DGKD DGKE DGKG DIO3 DIRAS1 DIRAS2 DISP2 DLEU7 DLGAP2 DLGAP3 DMTN DNAJC22 DNAJC6 DNER DNM1 DOCK3 DPYSL4 DPYSL5 DRC1 DRC7 DRC8 DRD2 DSCAM DUSP15 DUSP26 DUSP4 DUSP5 DUSP6 DYNC1I1 DYSF ECE2 ECEL1 ECM1 ECM2 EDN2 EEFSEC EFR3B EIF2S3B EIF3CL ELAPOR1 ELAVL2 ELAVL3 ELFN2 EML5 EML6 ENDOD1 ENDOG ENHO ENKUR ENO2 ENOX2 ENTPD6 EPB41L1 EPCIP EPHA10 EPPK1 ERC2 ERICH3 ESYT3 EXOC3L4 F2RL1 F5 F8A2 FAAH FABP6 FAIM2 FAM131B FAM131C FAM133A FAM149A FAM153A FAM184B FAM199X FAM20A FAM219A FAM222A FAM234B FAM241A FAM47E FAM9A FAR2 FAXC FBLL1 FBXL16 FBXL2 FBXO41 FBXO44 FCGR2C FGF12 FGF13 FGF14 FGF16 FGF17 FGF5 FHOD3 FLT3 FNDC10 FOXD1 FOXI3 FRAT1 FREM3 FRMD3 FRMPD3 FRRS1L FSD1 FSD1L FSIP2 FSTL4 FUT1 FUT9 GABBR1 GABBR2 GABRB1 GABRB3 GABRG2 GABRR3 GADD45G GALNT9 GAP43 GCH1 GCKR GDAP1 GDAP1L1 GDF5 GDPD5 GFOD1 GGT1 GIT1 GJB7 GJD2 GLDN GLRA2 GLRA3 GLS2 GMNC GNAL GNAO1 GNAZ GNG3 GNG4 GNG7 GOLGA7B GPAT3 GPLD1 GPM6B GPR12 GPR158 GPR21 GPR22 GPR45 GPR61 GPR68 GPR83 GPRIN1 GPX3 GRAMD1B GRB10 GREB1 GREM1 GRID1 GRIK1 GRIN1 GRIN2B GRIP2 GRK4 GYG2 GZMB HAP1 HAS3 HCN2 HCN3 HCN4 HCRTR2 HDAC11 HDAC5 HECW1 HERC2 HID1 HKDC1 HLA-A HLA-DRB1 HNF1B HOXD9 HP HPCAL4 HPX HRAS HRH1 HRK HS3ST4 HSFX1 HSPA12A HTR1E HTR3A HTR7 ICOSLG IDS IFNLR1 IGFN1 IGSF1 IL10RA IL12A IL17D IL6R ILDR2 INA INHBE INSYN2A IP6K3 IQSEC3 IRAK1 IRF5 ISL1 ISLR2 ISM2 ITK ITPK1 ITPRID1 JAKMIP1 JAKMIP3 KCNA1 KCNA2 KCNA3 KCNA6 KCNB1 KCNC1 KCNC3 KCNC4 KCND3 KCNH1 KCNH5 KCNH7 KCNIP1 KCNJ12 KCNJ5 KCNJ6 KCNJ9 KCNK10 KCNK12 KCNK3 KCNK4 KCNK9 KCNMA1 KCNQ3 KCNS2 KCNT1 KCNV1 KCTD16 KCTD4 KIAA0319 KIAA0408 KIAA0513 KIAA0930 KIAA2012 KIF17 KIF1A KIF21B KIF3B KIF3C KIF5A KIF5C KIFC2 KIFC3 KIRREL3 KLF7 KLHDC7A KLHDC9 KLHL32 KNDC1 KRT222 KRT4 KRT80 KRT81 KRTAP5-2 KSR2 L1CAM LAMA3 LCN2 LEFTY2 LEMD1 LGALS9 LGI1 LGI3 LGSN LHFPL1 LHFPL4 LHFPL5 LHX4 LIN7B LINGO1 LINGO3 LMO1 LMO2 LMTK3 LNX1 LOC101927345 LOC105371206 LOC107987545 LOC110384692 LOC124900374 LOC124900512 LOC124902561 LOC124902898 LOC124903206 LOC124903211 LOC124903566 LOC124904395 LOC124904607 LOC124905331 LONRF2 LRFN2 LRP1B LRP2BP LRRC37A3 LRRC4 LRRC4B LRRC61 LRRC73 LRRC9 LRRTM3 LY6H LY96 LYNX1 LYPD5 LYSMD2 LZTS3 MAFK MAGEE1 MAL2 MANEAL MAP1A MAP1B MAP1LC3A MAP2 MAP3K9 MAP6 MAP7 MAP7D2 MAPK10 MAPK11 MAPK8IP1 MAPK8IP2 MAPRE3 MAPT MARCHF1 MARCHF4 MAST1 MATCAP1 MBP MC4R MCF2 MCF2L MCF2L2 MCHR1 MCTS2 MDGA1 ME3 MEGF11 MGAT5B MGLL MICAL3 MMEL1 MMP24 MMP8 MOAP1 MOGAT2 MPP1 MPP2 MPP3 MSANTD1 MSX1 MT1F MTCL3 MTMR7 MYH14 MYH15 MYO5A MYO5C MYO7A MYOM1 MYT1 MYT1L N4BP3 NACAD NALCN NALF2 NAP1L2 NAP1L3 NAPB NAT16 NAV1 NBPF26 NCAN NCMAP NCS1 NDRG4 NECAB2 NEDD4L NEFL NEFM NETO1 NEURL1 NEUROD1 NFASC NGEF NGF NGFR NIPA2 NKAIN1 NKAIN3 NKX2-2 NKX6-1 NLK NLRP2 NMNAT2 NOS1 NOTCH2NLR NPAS4 NPM2 NPTX1 NPTXR NRG3 NRG4 NRIP3 NRXN2 NSG1 NSG2 NT5DC3 NTF3 NTN1 NTS NWD1 NYAP1 NYAP2 OGDHL OLFM1 ONECUT1 ONECUT2 ONECUT3 OPRM1 ORM1 OSBP2 OTUD7A OTULINL OXCT1 P2RX3 P2RX5 PABPC1L2A PABPC1L2B PACRG PAK3 PAK5 PAQR3 PAQR4 PAQR9 PARD6A PARP6 PAX8 PCBP3 PCBP4 PCDH1 PCDH11X PCDHA10 PCDHA13 PCDHA4 PCDHA5 PCDHAC2 PCDHGA3 PCDHGA7 PCDHGC4 PCLO PCP4L1 PCSK1 PCSK1N PCSK6 PDE2A PDGFB PDK3 PDXP PDYN PDZD4 PDZD7 PEBP1 PFKFB3 PGBD5 PGCKA1 PHACTR1 PHACTR3 PHF24 PHOX2B PHYHIPL PIGZ PIK3AP1 PIP5K1C PIP5KL1 PIRT PITPNC1 PITPNM2 PITPNM3 PKIA PKIB PLA2G2A PLEKHH1 PLPP7 PLPPR2 PLXNA4 PMAIP1 PNLIP PNLIPRP3 PNMA3 PNMA5 PNMA6A PNOC PNPO PODXL2 POU3F1 POU3F2 PPFIA2 PPFIA3 PPFIA4 PPM1E PPM1H PPP1R14C PPP1R16B PPP1R17 PPP1R1A PPP2R2B PPP2R2C PPP2R5B PRKCB PRKCD PRKCQ PRKG2 PRND PROKR1 PRPH PRPH2 PRR18 PRRT4 PSD PSEN2 PTCH2 PTCHD1 PTGES3L PTPN5 PTPRE PTPRH PTPRN PTPRN2 PTPRU RAB11FIP4 RAB15 RAB27B RAB39A RAB39B RAB3A RAB3B RAB40A RAB6B RAB6C RAB6D RAB9B RADIL RADX RAET1L RAP1GAP2 RASGEF1A RASGEF1C RASGRF1 RASGRF2 RASL10A RASL11A RASSF5 RBFOX3 RBKS RBP4 RCAN2 REEP1 REEP2 RELL2 REM2 RET RETREG1 RGS16 RGS7BP RGS8 RHCG RHEBL1 RHOB RIC3 RIIAD1 RIMBP3B RIMKLA RIMS2 RIMS3 RIMS4 RIPPLY2-CYB5R4 RIT2 RND1 RNF125 RNF128 RNF157 RNF17 RPS6KA2 RPS6KL1 RRAD RSPH1 RSPH4A RSPO4 RTBDN RTL1 RTL9 RTN1 RTN2 RTP5 RUBCNL RUNDC3A RUNDC3B RYR2 RYR3 SAA1 SAA2 SACK1B SACK1G SARM1 SBF1 SCAMP5 SCEL SCG2 SCG3 SCML4 SCN11A SCN2A SCN3B SCN4B SCN7A SCN8A SCN9A SCRT1 SDR16C5 SEC14L6 SELL SELP SEMA3E SEMA4D SEMA4F SEPTIN3 SEPTIN4 SEPTIN5 SERP2 SERPINA1 SERPINB9 SERPINF2 SEZ6 SEZ6L SFXN3 SGSM1 SH2D3C SH2D5 SH3BGR SH3GL2 SHANK1 SHANK2 SHC3 SHC4 SHF SHISA6 SHISA7 SHISA9 SHISAL1 SIK1 SIM1 SLC10A4 SLC10A6 SLC12A5 SLC16A12 SLC17A6 SLC18A2 SLC18A3 SLC1A1 SLC1A4 SLC22A15 SLC22A4 SLC25A4 SLC25A53 SLC27A4 SLC30A10 SLC35E4 SLC35G2 SLC36A1 SLC43A2 SLC45A1 SLC4A10 SLC4A3 SLC6A11 SLC6A17 SLC6A20 SLC7A1 SLC7A14 SLC7A5 SLC8A3 SLC9A6 SLCO1A2 SLCO4A1 SLCO5A1 SLPI SMAD1 SMIM10L2A SMOC1 SMPD3 SMR3A SMS SNAP25 SNAP91 SNCA SNCB SNCG SNED1 SNN SNPH SNX10 SOBP SORBS2 SOWAHA SP6 SPAG17 SPAG6 SPATA31H1 SPATA6L SPHKAP SPINK5 SPIRE2 SPMIP1 SPMIP8 SPOCK1 SPOCK2 SPRED3 SPRN SPTB SPTBN2 SPTBN4 SRD5A1 SRPK3 SRPRB SRRM4 SSTR1 ST14 ST6GALNAC2 ST8SIA3 STAC2 STAR STK32B STMN2 STMN3 STMN4 STS STX1A STX1B STXBP5L STYK1 SULT4A1 SV2C SVOP SYN1 SYN2 SYN3 SYNGR1 SYNGR3 SYNM SYP SYT14 SYT16 SYT17 SYT3 SYT4 SYT5 SYT7 SYT9 SYTL2 SYTL3 TAC1 TAFA2 TANGO2 TBC1D30 TBC1D3L TBC1D9 TCEAL7 TCTA TENM1 TF TFR2 TGFA TH THBD THRB TIPE3 TLCD3B TLL2 TLN2 TMC5 TMEM121B TMEM132E TMEM140 TMEM145 TMEM151A TMEM151B TMEM164 TMEM169 TMEM178B TMEM179 TMEM196 TMEM229B TMEM233 TMEM271 TMEM59L TMEM63C TMEM74B TMOD1 TMOD2 TMPPE TNFRSF21 TNFRSF9 TNFSF9 TNR TOGARAM2 TP53INP2 TPH2 TPPP TRABD2B TRAPPC14 TRH TRHDE TRIM29 TRIM36 TRIM4 TRIM67 TRIM69 TRIM7 TRPC3 TRPM6 TRPM8 TRPV2 TSC22D3 TSPAN2 TTBK1 TTC12 TTC39A TTC9 TTC9B TTLL9 TUBA8 TUBB2A TUBB3 TUNAR UBASH3B UBE2QL1 UCN ULBP1 ULBP2 UNC13A UNC5A UNC79 UNC80 UNCX UPP1 USP11 USP43 USP6 UTS2 UTS2B VAMP1 VAT1L VAV3 VAX2 VGF VNN2 VSIG1 VSTM4 VSTM5 VWC2L WDR17 WNK2 WNT2 WNT7B WNT9A WNT9B WSCD2 XK XKR4 XKR7 XKR9 XPR1 XYLB ZBTB38 ZBTB7C ZC2HC1C ZCCHC12 ZCCHC18 ZDHHC14 ZFP3 ZFR2 ZFYVE28 ZNF208 ZNF215 ZNF300 ZNF365 ZNF528 ZNF540 ZNF578 ZNF717 ZNF860 ZPLD1 ZSCAN1 ZXDA

Column: 41467_2024_55548_MOESM9_ESM.xlsx-SI_Data_7_DEGs_C9_neurospheres-Unnamed_1
Genes (807): ABCA4 ABCA8 ABCB4 ABI3BP ACBD7 ACKR3 ACTC1 ACTN3 ACVR1C ACVRL1 ADAMTS1 ADAMTS16 ADAMTS18 ADAMTS2 ADAMTS4 ADAMTS5 ADAMTSL5 ADGRA2 ADGRD1 ADGRE5 ADGRG2 ADGRG6 ADRA2A AFMID AGER AGTR1 AGTR2 AHR AIF1L ALPK2 ALX1 AMBN AMTN ANGPT1 ANGPTL1 ANLN ANPEP AOC3 APCDD1L APELA APLNR APOL4 APOLD1 AQP3 AR AREG ARHGAP11A ARHGAP11B ARHGAP18 ARHGAP28 ARHGAP29 ARHGAP8 ARHGEF39 ARRDC4 ART3 ASB4 ASPM ASPN ATAD2 ATP1A2 ATP8B1 ATP8B4 AURKA AURKB AZGP1 B4GALNT3 BAG2 BCAS1 BCHE BCL11A BCL11B BGN BHMT BIRC5 BMP2 BMP4 BORA BRCA2 BRIP1 BUB1 BUB1B C17orf107 C1orf54 C2CD4A C6 C7 C8orf88 CA14 CA2 CA4 CA9 CALHM2 CALU CAPG CARD11 CAV1 CBLN2 CBLN4 CBX2 CCBE1 CCDC77 CCDC80 CCL19 CCN3 CCN4 CCNA2 CCNB1 CCNB2 CD177 CD1D CD248 CD34 CDC20 CDC25C CDC45 CDC6 CDCA2 CDCA7 CDCA7L CDCA8 CDH3 CDH9 CDK1 CDKN3 CENPA CENPE CENPF CENPH CENPN CENPU CENPW CEP152 CEP55 CFAP95 CGAS CHCHD2 CHEK1 CHMP4C CHRDL2 CHRNA5 CIP2A CIT CKAP2 CKAP2L CKS1B CKS2 CLDN10 CLDN11 CLEC3A CNKSR3 CNMD CNTN4 CNTNAP3B CNTNAP3C CNTNAP4 COL10A1 COL11A1 COL11A2 COL15A1 COL19A1 COL1A1 COL1A2 COL23A1 COL25A1 COL3A1 COL4A1 COL5A2 COL6A3 CPA4 CPB1 CPED1 CPM CPS1 CPXM2 CPZ CRABP1 CRABP2 CRB1 CRIPTO CRISPLD2 CRYBG3 CSAG2 CSMD1 CSN1S1 CSN2 CSPG4 CTSK CTSV CYSLTR1 CYTL1 CYYR1 DACH1 DBF4 DCN DDC DDIAS DDIT4L DDX3Y DDX43 DEPDC1 DEPDC1B DEPDC7 DES DIAPH3 DIO2 DLGAP5 DMKN DPP6 DPPA4 DSC2 DSC3 DSE E2F8 ECT2 EDN3 EDNRA EDNRB EEF1B2 EGF EGFLAM EHBP1L1 EIF1AY EIF2A EIF3E EIF5AL1 ELK3 EMCN EMP2 EMX2 EN1 ENG ENOX1 ENTPD1 ENTPD2 EPHA6 EPSTI1 ERAP2 ERBB3 ERBB4 ERCC6L ERG ERVMER34-1 ERVV-2 ESCO2 EXO1 EYA4 FAM162B FANCD2 FANCI FAP FAT4 FBLN1 FBN2 FBXO5 FGF10 FGF7 FHL5 FIBIN FKBP5 FLI1 FLRT2 FN1 FOLH1 FOXB1 FOXB2 FOXC1 FOXC2 FOXD2 FOXL1 FOXM1 FRZB FST FUT3 FXYD5 FZD10 GAB1 GABRA1 GABRB2 GABRG1 GAD2 GADL1 GAS1 GAS2 GAS2L3 GATA3 GATA5 GATA6 GBP3 GBP4 GCG GDF7 GET1-SH3BGR GIMAP1 GJA3 GJB2 GJB6 GJD3 GLI2 GLT1D1 GNG11 GPC3 GPNMB GPR101 GPR156 GRAMD1C GRB14 GRIK2 GRIN3A GSC GSG1L GSTM1 GSTT1 GTSE1 GUCY1A1 GULP1 GXYLT2 HASPIN HEPACAM2 HEY2 HFE HGF HHIP HJURP HLA-DOA HLA-E HMCN1 HMGA2 HMGB2 HMMR HMSD HPS5 HRC HS3ST6 HSFX2 HSPA12B HSPA2 HSPB6 HTR1D HTR2C HTRA3 HYAL4 HYKK IDO1 IFI16 IFI44L IFI6 IGF1 IGFBP3 IGFBP7 IGSF10 IL18R1 IL18RAP IL1B IL1R1 IMPA2 INAVA INSM1 IQCJ-SCHIP1 IQGAP2 IRAK3 IRF6 IRF8 IRX3 ISOC1 ITGA1 ITGA5 ITGA8 ITGB3BP ITM2A JAG1 KANK2 KANK4 KCNAB3 KCNE4 KCNJ3 KCNJ8 KCNK6 KCNQ5 KCNS3 KDELR3 KDM5D KDR KHDRBS2 KIAA1210 KIF11 KIF14 KIF15 KIF18A KIF18B KIF20A KIF20B KIF23 KIF2C KIF4A KIFC1 KLF14 KLF2 KLF4 KLHL14 KNL1 KTI12 KYNU L1TD1 LAMA2 LAMB1 LAMP5 LEF1 LGALS1 LGR5 LIN9 LMAN1 LMNB1 LOC102723475 LOC107984142 LOC107984449 LOC124900301 LOC124900586 LOC124903583 LOC124904660 LOC128125822 LOC128966597 LOX LOXL2 LPAR3 LPAR4 LRRC55 LTBP1 LUM MAD2L1 MAL MALL MAMDC2 MARCOL MASP1 MATN4 MCM10 MCTP2 MDFIC MEF2B MEIOC MELK MEOX1 MGP MGST1 MICA MICB MIS18BP1 MKI67 MME MMP3 MND1 MNS1 MOXD1 MSX2 MUC16 MYB MYBL2 MYBPC2 MYH2 MYO3B MYOM2 NAAA NCAPG NCAPH NDC80 NDNF NEIL3 NEK2 NET1 NEUROD4 NFATC2 NFILZ NID1 NID2 NKX3-2 NKX6-2 NLGN4Y NMBR NME8 NMU NPM1 NPNT NPR1 NPR3 NPY NR1D1 NR2F1 NRK NRP1 NT5E NTNG1 NUF2 NUSAP1 OAF OAS2 OAS3 OGN OIP5 OLFML1 OLIG3 OLR1 OR51E1 ORC1 ORC6 OSMR OSR2 OXTR P2RX2 P2RY1 P4HA3 PABPC4L PALMD PAPPA2 PARPBP PBK PCDH11Y PCDH15 PCDHA11 PCDHA6 PCDHA9 PCDHB6 PCDHB8 PCDHGA11 PCDHGB5 PCDHGB7 PCK1 PCLAF PCOLCE PCSK9 PDE10A PDE1A PDE3A PDGFRA PDK4 PECAM1 PEDS1-UBE2V1 PENK PGM5 PGR PI15 PI3 PIF1 PIMREG PLA2G3 PLA2R1 PLAAT5 PLAT PLD1 PLEK PLEKHH2 PLIN4 PLK1 PLK4 PLPP3 PLS1 PLSCR1 POLQ POSTN POU4F1 POU5F1 PPP1R1B PRC1 PREX2 PRG4 PRICKLE1 PRKD3 PRL PROKR2 PRR11 PRR16 PRR27 PRRX1 PSRC1 PTGIS PTGR1 PTH2R PTN PTPRB PTPRR PTPRT PTTG1 PWP2 PWWP3B QRFPR RAD51 RAD51AP1 RANBP3L RARG RASL12 RASSF3 RASSF8 RBPMS RCN3 REG3G REM1 RFTN2 RGS1 RGS5 RHOXF1 RIDA RNF135 RPL23 RPL26 RPL27 RPL27A RPL36A RPS20 RPS21 RPS25 RPS29 RPS4Y1 RRM2 RSPO3 RTKN2 RUMY1 RUMY2 S1PR5 SACK1D SALL3 SALL4 SBSPON SCARA5 SCGN SCLT1 SCLY SCUBE3 SEMA3C SEMA3D SERF1A SERPING1 SERPINH1 SERTAD4 SERTM1 SFRP4 SGCG SGO1 SGO2 SHCBP1 SHISA3 SHROOM4 SIAH3 SKA1 SKA3 SLC15A4 SLC22A1 SLC22A16 SLC27A6 SLC38A4 SLC38A5 SLC43A1 SLC6A16 SLC9A2 SLFN11 SLFN12 SLFN13 SLITRK4 SLITRK6 SMC4 SMIM38 SMN1 SMN2 SNAI2 SOSTDC1 SOX10 SPAG5 SPATC1L SPC24 SPC25 SPICE1 SPOCK3 SPTLC3 SRY SSC5D ST18 STIL STK17B STK26 STON1-GTF2A1L SUCNR1 SULT1C4 TACC3 TACR1 TAF1D TAMALIN TBC1D3D TBC1D4 TBL1Y TBX15 TBX18 TBX19 TBX2 TBX3 TCERG1L TCF21 TENT5A TESK2 TEX15 TFAP2B TFAP2C TFPI2 THBS1 THBS4 THOC3 THSD4 THSD7B TICRR TINAGL1 TIPIN TLE1 TM4SF1 TMEM106A TMEM119 TMEM132B TMEM132C TMEM132D TMEM200B TMEM26 TMEM35B TMEM39A TMSB4Y TNFAIP6 TNFRSF10A TNFRSF19 TNFSF11 TNN TNNT1 TOM1L1 TOP2A TOX TOX3 TPH1 TPT1 TPX2 TRANK1 TRDN TRERF1 TRIM34 TRIM38 TRIM5 TRIM59 TRIM6 TRIM61 TRIP10 TRMT11 TROAP TRPC4 TRPC6 TRPC7 TRPV3 TSHR TSLIG3A TSLP TSPAN10 TSPAN12 TSPAN8 TSTD1 TTK TTYH1 TUBA1C TULP1 TULP3 TWIST1 TYW1B UBE2C UEVLD UGT2A1 UGT8 UHRF1 UNC13C UNC5CL USP18 USP9Y UTRN UTY VCAN VGLL2 VIP VWDE WARS2 WDR62 WDR72 WFDC2 WNT11 WNT2B WRN WT1 XPNPEP2 YBEY ZFY ZIC1 ZIC2 ZIC3 ZIC4 ZIC5 ZMAT4 ZNF154 ZNF311 ZNF322 ZNF385D ZNF467 ZNF597 ZNF671 ZNF732 ZNF77 ZNF90 ZNG1F ZWINT
